Paper: PMC10720127
Source: Rummagene, which extracts columns of genes from supplementary tables. Genes are given as human symbols even where the study used another organism, and not in the table's order.

Column: 13099_2023_591_MOESM4_ESM.xlsx-Feuil1-Gene
Caption: Reverse transcription was performed on 3000 sorted CD**4**  Additional file 4: Table S1. List of primers used for Fluidigm
Genes (57): ACOD1, B2M, CCL20, CCR2, CCR5, CCR6, CCR8, CD14, CD180, CD38, CD40, CD44, CD74, CD80, CD86, CLEC17A, COLEC12, CSF1, CSF3, CX3CR1, CXCL13, FLT3, GAPDH, GLUL, IFNAR1, IFNAR2, IFNGR1, IFNGR2, IL10, IL15, IL18, IL4R, IL6, IRF4, LY86, LY96, MARCO, MERTK, MYD88, NOS2, NOTCH2, PLA2R1, PTGS2, SOCS1, SOD1, SOD2, STAT3, STAT6, TGFB1, TIMD4, TLR1, TLR2, TLR4, TLR5, TLR7, VEGFA, ZBTB46
